Paper: PMC6652219
Source: Rummagene, which extracts columns of genes from supplementary tables. Genes are given as human symbols even where the study used another organism, and not in the table's order.

Column: v1.xml-Table_1-Human_Gene
Genes (22): CACNA1G, DMC1, ERCC6, FANCB, FANCE, FEN1, MPLKIP, MSH2, MSH5, NUDT1, PRKDC, RAD17, RAD52, RBBP8, RBM14, RECQL, RPS19BP1, RRM2B, SIRT6, TREX2, UIMC1, XRCC3
